Paper: PMC8627654
Source: Rummagene, which extracts columns of genes from supplementary tables. Genes are given as human symbols even where the study used another organism, and not in the table's order.

Column: peerj-09-12533-s001.doc-8-Gene
Caption: have fossil records available in the literature for the ingroup or the outgroup (see **Table S2**)  Supplementary Figures and Tables  Click here for additional data file
Genes (21): ABCA1, FBN1, MT-ND2, MT-ND5, GHR, CLTC, POMC, VWF, BDNF, NEUROD1, RHOD, DMRT1, AFF2, MT-CO1, RAG1, SRY, MT-CYB, RAG2, GTF2H5, PLCB4, ADORA3
